Paper: PMC7380025
Source: Rummagene, which extracts columns of genes from supplementary tables. Genes are given as human symbols even where the study used another organism, and not in the table's order.

Column: PCN-73-11-s002.xlsx-Table_3-Gene_symbol
Caption: use disorder was a common comorbidity, followed by hypothyroidism, seizure disorder, and dementia (Appendix **S2**)  Appendix S2. Microsoft Excel file containing supplementary tables  Click here for additional data file
Genes (243): METAP1, MID1IP1, UPP1, IL17RC, GRK7, PSMF1, PDIA2, NDRG3, CD101, COL24A1, RMND5B, SETD6, MYO1F, PCCB, GRIP2, PCK2, CCDC39, FER1L6, PLCL1, COL4A5, AP3B2, PARP14, XPOT, FERMT2, SPEN, MYBPC3, ZNF335, AAMP, CEP192, DYSF, MATN3, NTMT2, CDC20, SLC4A3, NR5A1, GFM1, TLL2, G6PC1, PLB1, CLEC4M, PGD, CHEK2, TXK, COL20A1, EQTN, ARHGEF40, MAP4K1, OR2V2, GALNT11, TEX14, PILRA, LAMC1, SYF2, CMPK2, KCTD16, H1-4, ZFYVE28, TNS2, SCUBE3, PTPRF, DOCK5, SH3PXD2B, RAB3IL1, DNHD1, FYB2, LRBA, ANKRD11, CRACD, IGLON5, POTEE, CPED1, MDN1, KLRB1, CUL2, GABRR2, DENND5A, ZNF429, CYP1A2, IL17RB, CCT3, ZAP70, MIOX, NUMA1, TMPRSS9, C1orf167, CAVIN3, RNF125, MSH3, PARVB, PKD1, GNPNAT1, TMEM260, MTCL1, IPCEF1, SNX9, ABCA13, ERBB3, TTC7A, CCNP, VWA3A, UNC5B, ZNF575, PCSK1, ANLN, MUC17, GPR84, TTC27, SMG8, HDAC4, TCEA3, MRPL3, PLXND1, ADAMTS12, RIOK3, COL23A1, HYAL1, CKMT2, RTN1, SAMD11, RIC8B, UHMK1, PVRIG, NRG2, ZNF587, BTBD8, DCAF10, SERPIND1, RNF44, MACF1, TSNARE1, CMYA5, TASOR2, ZNF804B, ZNF91, ERO1A, OSGIN2, SCRIB, SPG11, MTMR9, C10orf62, WIF1, LRRC8B, NEB, ADPRH, SLC6A20, SYTL1, AHNAK2, LCN10, ADAMTS18, MSTN, LAMA5, CNGB1, ACYP1, JAG1, SCN3A, DRC12, ARAP1, CDH22, CC2D2A, AGBL4, RNF123, GPATCH2, TDRD5, WDFY4, CEP295, BCAR1, KRT85, ATP5MC2, CROCC, NIPBL, DNAAF9, HOXA2, MGAT4B, GPR156, EFHC1, CBR4, DCBLD2, STAU1, PLEC, TRMT44, GOLM1, DCAF17, DNMBP, ACOXL, SPDYE1, KNL1, SLC9A3, KIAA1549L, USP36, GRM1, KALRN, STRIP1, MYSM1, ARHGAP28, KIF7, ACSL1, MYH7B, LGALS12, CD1D, OR2C1, TBC1D9B, CDC26, MARCHF11, CLEC18C, ZNF343, PRPH, BCDIN3D, SLC39A11, ZNF394, AP1B1, PABPC1L, TGM3, FCGBP, LRRC41, GAB2, ABAT, GOLGA6L2, ZNF680, PM20D1, ZNF846, GRK2, PLTP, PMFBP1, INPP5A, ABCA4, DRC7, FUT7, IFT38, SIT1, TMC2, CDHR1, MYLK, SPATA25, KLK3, STRC, NOTCH1, ESS2, TBL1Y, OR6Q1, EPHA6, TMEM63A, THOC6, CKAP2

Column: PCN-73-11-s002.xlsx-Table_4-ID
Genes (12): JAG1, MUC17, LAMA5, FCGBP, MATN3, NOTCH1, WIF1, NRG2, TLL2, LAMC1, CLEC18C, SCUBE3
